Paper: PMC6417110
Gene lists read by software from the paper's tables and supplementary files (Rummagene). Names were converted to human gene symbols, whatever the organism studied; row order is not kept.

Column: 12885_2019_Article_5435.nxml--Unnamed_0
Caption: of differentially expressed target proteins of lncRNAs in lung cancer using starBase tool (Table **10**)  Differentially expressed target proteins of lncRNAs in lung canceradenocarcinomaGAS5 protein targetsIGF2BP2TNRC6eIF4AIIIFXR1ZC3H7BTIA1TIAL1hnRNPCUPF1PVT1 protein targetsPTBFUSSFRS1U2AF65NEAT1 protein targetsIGF2BP3DGCR8C22ORF28EWSR1FUS-mutantTAF15TDP43TUG1 protein targetsHuRIGF2BP1PUM2FMRPMOV10
Genes (20): SRSF1 MOV10 TIA1 EWSR1 DGCR8 IGF2BP3 FUS PTBP1 IGF2BP1 UPF1 FMR1 IGF2BP2 U2AF2 EIF4A3 FXR1 TNRC6A TIAL1 TAF15 PUM2 ZC3H7B
